Gene lists read by software from the paper's tables and supplementary files (Rummagene). Names were converted to human gene symbols, whatever the organism studied; row order is not kept.

Genes (11): IL10 IL13 IL17A IL17F IL2 IL22 IL4 IL5 IL6 IL9 TNF
Column: v1.xml-Table_17-Target

Genes (19): B3GAT1 CCR6 CD27 FCGR3B GATA3 ICOS IL13 IL17A IL17RB IL22 IL5 IL7R KIT KLRD1 NCAM1 NCR3 PTGDR2 TBX21 TNFSF11
Column: v1.xml-Table_26-Unnamed_0

Paper: PMC9165548
